Paper: PMC13598339
Gene lists read by software from the paper's tables and supplementary files (Rummagene). Names were converted to human gene symbols, whatever the organism studied; row order is not kept.

Column: ofag581_supplementary_data.docx-3-Criterion
Genes (5): DIO2 ACKR2 MAB21L3 UBA7 CENPX
